Paper: PMC11799605
Source: Rummagene, which extracts columns of genes from supplementary tables. Genes are given as human symbols even where the study used another organism, and not in the table's order.

Column: jomes-34-1-65-supple.pdf-0-Closest_gene
Genes (45): H4C8, BDNF, TFAP2B, GFRAL, PATJ, RGS7BP, LMBR1L, GPR61, HLA-A, FTO, FHIT, SEC16B, TMEM18, MFAP3, HLA-B, GNGT1, PRKD1, ALKAL2, ZBTB7C, MACROD2, ZC3H4, CMKLR2, HNF4G, OLFM4, GNPDA2, MC4R, FAM120A, PAX2, FLT3, BANK1, TNNI3K, ADCY3, ADCY9, LRP1B, NEGR1, SH2B1, GPRC5B, NDUFS3, FAIM2, LEPR, PKHD1, CADM2, MAP2K5, PFKP, SIM1

Column: jomes-34-1-65-supple.pdf-1-Closest_gene
Genes (45): LTO1, ADCYAP1, TRIM27, MRAS, CLDN23, PPP6R3, GP2, CBLN4, SMG6, ZDHHC1, PCDH17, ETS2, TNRC6B, PCDH7, EDEM3, NPY, ATG7, CADM1, CGGBP1, OPRM1, UPK3B, ZNF184, CDC25A, BMP2, RAB27B, YTHDF3, GRID1, TSBP1, CMIP, RBM26, RPTOR, KDM4C, EFEMP2, ADAMTS17, LRRTM4, RASA2, WNK1, PRKG2, XKR6, PCDH9, ZSWIM6, ETV6, MAST4, NRXN3, MSRA

Column: jomes-34-1-65-supple.pdf-2-Closest_gene
Genes (46): CPNE8, GPD1, LEP, KSR2, PIK3C3, LMX1B, RARB, NMBR, LIN28B, ADAMTSL3, PGC, GIPR, ELP3, ETAA1, AKAP6, HMGA2, NUDT12, CALCRL, SLC41A1, AP3B1, GTF3A, CPNE4, PDE10A, ARHGEF26, LRRC25, LST1, LINGO2, IFT56, CCK, C4orf33, MTMR11, ZBTB48, METTL15, KIRREL3, SSBP3, DNMT3A, STXBP1, FUT2, MLIP, R3HDM2, ACAN, PCSK2, BCL7C, RELN, NDN, TLR4

Column: jomes-34-1-65-supple.pdf-3-Closest_gene
Genes (43): RELN, VPS26A, EXOC7, GPR63, DMRTA2, SPAG17, NFATC1, DNAJB4, POC5, NPC1, TNRC6A, SEL1L, ANKS1B, PDE4B, CELA2B, RBMS1, ECE1, FHIT, GATAD2A, ZNF710, MAPK1, HLA-DQB1, ADAMTS10, ZNF462, CADM2, ZNF536, TLX3, RBBP6, VGLL2, PCDH18, NMUR2, TMEM161B, DGKZ, PLA2G4A, RB1CC1, BCL7A, ARHGEF2, CAMKMT, HOXB3, GNAI2, CSMD1, ANAPC4, IL34

Column: jomes-34-1-65-supple.pdf-4-Closest_gene
Genes (45): MAGI2, PCSK2, PLA2G15, HDGFL1, PRLHR, TRAF3, TSNARE1, ZDBF2, SHBG, LRRC37A2, POU3F2, TRIP11, TMEM18, CTNNBL1, COL21A1, MOV10, CNOT9, CCDC39, GTF3A, GNAS, FANCL, CAMK2G, EBF2, CBLN1, C12orf42, BAIAP2, MED13L, SEC16B, ZC3H7B, CCDC171, FGFR1, TUSC1, CCER1, JHY, DGKH, SIPA1L2, DNAJB9, BCAT1, PRKAR1B, CSMD1, TCP11, BBS9, CD59, METTL15, ROBO2

Column: jomes-34-1-65-supple.pdf-5-Closest_gene
Genes (46): BCL11A, RERE, SANBR, NF1, AMPD1, NEK10, MAGI1, FARP2, NTRK2, NYAP1, SLC35D1, SCGB1A1, HDAC4, NPFFR1, PRKAR1A, KCNJ6, CELF2, ACVR2B, SALL1, CDH5, CHCHD7, FOCAD, SPRED2, KCTD8, PTBP2, CTBP2, MCMBP, EBF1, FOXA2, EPS15L1, GRID1, ETV5, SEMA6D, KCNT2, CPNE4, TTBK1, ALK, AEBP2, NTM, PITPNC1, GCN1, HHIP, FOLH1, CADPS, PPHLN1, BTBD7

Column: jomes-34-1-65-supple.pdf-6-Unnamed_2
Genes (32): ZC3H4, NEGR1, SLC39A8, POM121C, ALKAL2, ETV5, DNAJB4, BDNF, POC5, MST1R, IPO9, SH2B1, STX1B, MAP2K5, GIPR, ILRUN, FANCL, MC4R, TMEM18, FAIM2, TAOK2, ADCY3, TFAP2B, NFAT5, ADCY9, HSD17B12, SEC16B, NDUFS3, FTO, GNPDA2, ANAPC4, LINGO2

Column: jomes-34-1-65-supple.pdf-7-CPNE4
Genes (46): PRKD1, UNC79, RANBP17, CRTAC1, TRPS1, KCNB2, EFEMP2, AGBL4, UPK3B, PCDH17, APOE, GPR61, AKAP6, MC4R, KCNJ12, STXBP6, PCDH18, PATJ, MMS22L, MLLT10, RPTOR, ADARB1, MEX3A, PTBP2, TMEM161B, KNTC1, ACVR2A, ZFHX4, CCDC171, OLFM4, NPC1, MEF2C, CRTC1, PRRC2A, MSRA, NSUN3, TNRC6B, NRXN3, IGF2BP1, ZFP64, GPR139, RTN4RL1, BLK, BMP2, LRFN2, FANCL

Column: jomes-34-1-65-supple.pdf-8-FBXL17
Genes (44): NHSL3, AFF3, PTCD1, SLC35E2B, PRAG1, BMAL1, SLC2A2, TNNI3K, ETAA1, RAB27B, TAL1, PA2G4, ADPGK, MDGA2, ZNF536, NLGN1, PAX2, BRINP3, DAXX, WNK1, ABHD17C, SYT16, AARS1, PGPEP1, PKHD1, RELN, GGNBP2, AKT3, ARL14EP, STK33, WSCD2, C12orf42, ARHGEF26, KLHL27, ZBTB7A, HTR1A, CADM2, FOXO3, KCNK3, FHIT, CCNE1, IP6K2, RBM26, TRAF3

Column: jomes-34-1-65-supple.pdf-9-PDE1C
Genes (44): CWC22, FBXO36, STIMATE, MAML3, HLA-A, CEP120, RTN4, SSBP2, MAD1L1, BNC2, POU3F3, RASA2, TEX10, LYZL4, FOXP2, ARFGEF2, BPTF, KIT, SLC35G2, CXXC5, IQGAP3, NAALAD2, SCAND3, CCK, RSU1, DPYD, AXIN1, ZMYM2, SUGP1, ALCAM, LCORL, CADM1, PARD3B, JMJD1C, N4BP2L2, MTIF3, TTC34, MAST3, TNRC6A, NFIB, CTBP2, ZBTB7B, PHF2, RASGRF1

Column: jomes-34-1-65-supple.pdf-10-KCNH2
Genes (42): PKHD1, RGS12, VIRMA, TRPM3, CHID1, CADM2, TEX29, CKB, JADE2, H2AC6, MFAP3, GPR137, NKAIN2, LACTBL1, CHMP3, MAGI2, ADK, CBX5, ABCG2, ZMIZ2, CDH13, NUP88, PCDH7, PPP3CA, SLITRK6, ATP2B1, ASXL3, ENTPD6, PDZRN4, PURG, ENO4, NRXN1, NTM, JAKMIP3, PIK3C3, PRKN, PLCL1, ANKS1B, PPARG, EPHA3, KCND3, PARD3

Column: jomes-34-1-65-supple.pdf-11-KLF16
Genes (46): METAP1D, PTK2B, PDE4B, IFT56, PRRC2C, MAP3K3, MMS22L, TCF7L2, PRR16, IGSF9B, MEF2C, SYT14, NIM1K, CADPS, SLC8A1, GALNT16, FSTL5, CDH7, MAN1A1, IRX1, VPS11, ADGRB3, HIVEP1, SPHKAP, CDK5RAP3, OLFM4, AUTS2, GYPA, CIRSR, ZBTB20, TLR4, POU6F2, GPN3, MAST4, PHACTR1, C4orf33, GOLGA2, RGS17, YEATS2, MACF1, RFLNA, HS6ST3, RNF144B, SLIT2, GRID1, UBXN7

Column: jomes-34-1-65-supple.pdf-12-RARB
Genes (43): SETBP1, MRPS14, CRB2, ANTXR2, ROBO1, GBF1, LRFN5, TCEA2, C3orf38, MLLT11, MAGI2, HIVEP2, CRH, PMFBP1, VIL1, TIPARP, CRIM1, CCND1, IFT57, SNX19, GPR26, OPTC, NRAS, SETD2, ETS2, TMOD2, RPS6KA5, SGCZ, FBXO33, SRSF6, TTLL7, STK35, DLK1, SDCCAG8, LMX1B, OPRM1, UBAP2, ARHGAP15, EXT1, LINGO2, GBE1, OPCML, MCTP2

Column: jomes-34-1-65-supple.pdf-13-CCNH
Genes (44): RALYL, BARHL2, TMEM182, ERBB4, PEPD, PLEKHA5, SF3A2, TTLL11, NMUR2, GRIA1, EPHB1, ZMIZ1, YTHDF3, IQCF3, PCSK1, HACE1, SEMA6D, KCNT2, STK24, SETD5, LOXL1, ARPP21, RALY, PTPRM, CMIP, FIBCD1, AP3B1, TCF4, CA8, LRFN5, DLG2, LZTS1, CTNNA2, ADGRB2, E2F3, NTHL1, TOPAZ1, KDM2B, CDH22, HRH4, SOX2, LPP, PAFAH1B2, ACO2

Column: jomes-34-1-65-supple.pdf-14-MCC
Genes (45): UNC5C, ADGRL2, HAPSTR1, RABGAP1L, MGMT, NCOR1, ADCY5, SLCO3A1, GALC, LANCL1, UBE3D, KIF16B, SYT3, HMGB1, LINGO1, SEC22C, ZNF608, CSMD2, EDEM3, LARS2, CPNE4, MCHR2, TSNARE1, NOX3, RPS10, TRIB1, MYO1E, PCDH20, DSCAM, LCORL, OARD1, GTPBP2, C2orf69, TTC12, ISL1, SIK3, IGF1R, TECRL, PHF21A, CDH13, AP1S1, METTL4, SMARCA4, GPR12, PDILT

Column: jomes-34-1-65-supple.pdf-15-FGFR1
Genes (46): ZNF490, SGO1, HIVEP3, PPL, KDM4C, ERCC6L2, PTPRG, KCNA4, AGAP1, ZNF462, HNF4G, RSRC1, NKX2-4, SOX5, DPF3, HCK, BACE2, MAPK11, CWC27, RBMS1, GPR75-ASB3, GIT1, RORA, BCL2, TMEFF2, PRKD1, ANAPC10, POU6F1, BCL11A, PRKAG1, TBX15, GALNT2, BLID, PAX5, CACNA1C, SMCO4, PRORP, RBBP6, CBLN1, MC4R, CBLN4, ALPK1, ZIC1, SLC30A10, ZNF507, ATP23

Column: jomes-34-1-65-supple.pdf-16-BAIAP2
Genes (45): LEPR, GTF2A1L, PRKG1, SCN2A, PCDH9, CAMTA1, DGCR8, MC3R, TYRP1, GTF2IRD2, NPY, PPP1R3A, MARK4, TMEM26, HGSNAT, ERC2, PTPRD, RBFOX1, GP2, NR2F1, RUNX1T1, KLF14, BID, FOXP1, EFNA5, CNGB3, PCGF5, AADAT, DGKI, XXYLT1, HEY2, UNCX, PRMT6, MEGF11, GRP, BCL9, ONECUT1, MAPKAPK5, RIT2, ASIC2, WWC1, CELF2, INPP4B, EPHA7, ZEB2

Column: jomes-34-1-65-supple.pdf-17-C11orf96
Genes (44): FAM241A, KLF3, SLC10A7, OR5W2, SIGLECL1, USP33, BRWD1, ADH1B, PPFIA3, MAFB, THAP3, OLFM4, SNX4, CAMK1G, LRP1B, TAFA5, RAB21, SSBP3, DYNC2H1, C17orf67, SLC15A5, ANKLE2, CCNL1, TYRP1, DNAH14, WBP2, SEC61B, CLIC1, PRDX6, CADPS, NFYC, NALF1, BCL11B, KIF2B, EPB41L4B, CLVS1, SUFU, DDC, CADPS2, SRRM1, CENPC, ELP3, TNC, RFWD3

Column: jomes-34-1-65-supple.pdf-18-VSTM2A
Genes (7): PRKDC, ONECUT1, TSKU, TIPIN, TUSC3, INPP4B, SYT13
